Paper: PMC10924974
Gene lists read by software from the paper's tables and supplementary files (Rummagene). Names were converted to human gene symbols, whatever the organism studied; row order is not kept.

Column: 41392_2024_1778_MOESM6_ESM.xlsx-PDX-1S-Hugo_Symbol
Genes (81): MAST4, SOX6, ZDHHC4, SHROOM1, LSMEM2, DMTF1, COL7A1, PTGR3, WIPF1, GINS3, MSN, PTPRE, DCXR, FMR1, COL22A1, EGFR, EZR, NLGN2, SLC30A6, ARID1B, FLG, KCNN3, TGM2, PGS1, PI15, PCDHB7, WASF1, CALCOCO1, ARHGAP29, COL23A1, VWA8, CLASP1, KLK2, ALB, AWAT1, SHISA7, ESM1, ATP1A3, HEXA, WDR44, ERVW-1, CRISP1, ITGB3, MEGF8, ZNF536, IQGAP2, SLC35G5, HENMT1, CCDC34, SETBP1, PRPF40B, NBPF3, GGT1, POTEF, GAB4, OLFML2A, ZFHX4, MAFF, TMEM204, ZNF454, TLE7, PALS1, CCDC40, AGO4, PPFIA3, WDR88, PCDHB4, SLC38A12, PKHD1, ALDH3A2, SLC20A2, ADAMTS14, CLPB, SH3RF3, NCOA5, MROH1, AACS, ZNF479, ACOT11, MUC17, FAM171B

Column: 41392_2024_1778_MOESM6_ESM.xlsx-PDX-1R-Hugo_Symbol
Genes (978): ZNF391, INSYN2A, SIPA1L3, F8, NDUFS1, SLC5A9, HGSNAT, STAP2, TMEM132E, DHODH, HEATR1, RBM19, KCNB1, BRD10, ADARB2, ODAD2, PRAM1, FRY, PCNX2, TRIO, VCAN, TAAR2, OR13J1, MATN1, CTNNA3, SPHKAP, SCYGR4, AGTRAP, DLX1, PTCH2, GHRL, FLG, CNGA2, CELSR2, HNRNPAB, PRDM9, KLB, POM121L2, ICE1, HEPACAM2, CACNA1C, ELP1, KIAA1549L, KCNK2, ASPM, MYH1, DNM3, TP53, INHBE, DNAH1, CDC5L, KRT10, PCDHA6, RAD51C, NBPF14, OBSCN, MYO18A, DLGAP1, CELSR3, CERCAM, ASXL3, PRRC2C, NDUFS6, GMCL2, AXDND1, TPRN, LRRC47, DNAH3, FBN2, FAM227B, NOL9, TRPV4, MUC19, FRMD7, ZNF862, CYP17A1, FBXO4, RFX5, SH2D4B, ARID5B, GPR32, IGFN1, GALNT14, CCDC57, IL1RN, SOX3, PTPRN, SLC9A1, ZKSCAN2, BTBD9, PARD6A, ME2, NDUFV2, KSR2, PRKG1, TENM1, LIMS1, TMEM132C, WSB2, PTPN7, LZTFL1, MRPL9, GPATCH8, XRN2, ANXA9, IRF2BPL, DNLZ, SLC6A6, IARS1, SEC16A, CDH17, PGLYRP4, SIRT3, RNF213, MALRD1, CLIP3, SCN7A, WFDC3, INTS10, AGRN, ELAVL3, GTF2H1, CIC, ATP10D, ARHGAP10, CLEC18B, ZNF610, NUDT22, CRACD, H2AC4, MTNAP1, IGF2BP2, REM1, BTN2A2, WDR19, PRAMEF9, FBLN2, FBXL3, NBN, WNT7A, CNTN5, SSC5D, ACO1, LAMA2, PDLIM3, LDLR, CASP8AP2, EP400, CDK13, FBXO28, SETD3, CFAP65, RAPGEFL1, CAND2, C6orf132, ATRNL1, FAT2, NRG3, OTUB1, FILIP1, ZNFX1, RANBP2, KCNT2, FOXJ2, COL9A1, CACNA1A, ZNF430, HOXD11, OR2T11, RGMA, SLCO4C1, SLC17A1, FBXL17, SMYD1, UPK1A, GOLGA6A, ZNF385B, SDF4, ZNF837, SIK3, AK7, PF4V1, PTPN3, ANKRD6, CMYA5, SMG1, MT-ND4, OR6P1, MAD2L1BP, ALG10B, PLPPR4, LRTM3, DAPK3, ABAT, DNAH17, PLSCR1, GET4, MYH13, SH3RF1, PDZK1IP1, PSMD9, CBX2, SMPDL3A, ELAPOR2, PDE4B, BIRC6, UBN1, MUC12, RLIG1, FBN3, TTC6, EML3, MUC16, HIVEP2, CNTNAP4, CPT2, ABLIM1, ZSCAN5B, GLG1, STAB1, NOL8, MIDEAS, ICAM5, TMEM232, MYO15B, CDH23, GUCY2F, CIROZ, TRIM42, CCNL2, CYFIP2, PCDHA9, MYL1, PLEKHH2, KAT14, ZNF516, ZNF197, ACTN1, USH2A, SPMIP7, ZFAT, IDH2, CARHSP1, TDRD6, CRLF2, ACP4, CCDC169-SOHLH2, SLC36A2, PAQR6, CAMSAP3, ACMSD, SALL1, HOOK2, TMEM269, PTOV1, SLC6A5, PHACTR4, UMOD, DDI2, TSPAN10, CSRP3, SLC25A6, GALNT8, SLC26A2, PPFIA4, MCL1, SPRYD3, VSIG10, OAS2, HCN1, RGS17, POLR3A, KIF20B, SRSF5, UNC80, ALOX15, CATSPER4, LGALS8, IRS1, PTPRC, IRS4, CSDE1, CFAP221, ZGRF1, DNAAF3, PRSS27, SOX7, POTEB3, TP53BP2, COL22A1, SPMIP9, PCDHB2, SSTR5, KAZN, NHSL2, NDUFAF8, UBQLN3, ADCY4, WWP2, HHIPL1, GLP2R, PTPRZ1, AIFM3, IGSF1, ANAPC2, PRKCG, SPANXC, AGBL1, RANBP6, DVL1, SLC27A5, OR2AK2, DMTF1, ZMIZ1, BICC1, GASK1A, RFPL4AL1, SLC35F3, BPIFB6, PXMP2, CYP2A6, CPNE1, ZNF665, EXOC5, SPATA31F1, KRT14, SBK3, DCHS2, HYAL2, CCDC40, CTPS2, C19orf84, SVEP1, RNF6, ANKRD36C, LAMA1, FRRS1L, FKBP4, ATIC, CRNN, SVBP, LRRN2, KMT2B, IGLL1, TG, CDC42BPA, MFSD6, ITGB4, ABCA13, TPSD1, CDKN2A, ADGRL3, TMEM92, MMP3, CDYL, SH3PXD2B, ZBTB26, CIPC, KCNN2, ATG2B, TSR2, NHSL1, SOX11, DGKH, FAM185A, NIBAN1, CDH6, TMEM8B, ZNF883, MAP7, EXOC3L4, NAV1, REV1, TAAR8, FSTL4, JKAMP, PIGX, SEMA5A, IFT80, LHCGR, FNIP2, INTS11, TRPT1, TECPR2, ZNF292, ADCY2, ZNF672, ATP1A2, ZNF160, PDK4, EPHA5, H2BC26, MUC17, BEST3, OR1A2, DST, PCDHB10, PLAA, KRTAP9-8, FAM20B, EGFR, AKAP11, WDFY4, PLCB1, EPPK1, SNAPC4, C1GALT1, IRF4, HIP1R, KAT6B, RHOXF1, EFL1, STRIP1, DNAH12, OTOF, BHMT, STXBP5L, RPAP1, RAB12, ANKRD31, DNAL1, SLC9A3, DHTKD1, MMP19, HLCS, OTUD1, GRIN2C, NKAP, RIC1, LAMP2, DTL, TRIM67, ZNF835, RHOXF2, DTHD1, CHAT, SH2D4A, CNTN6, NID1, RYR3, ADAMTS2, AKAP3, UBQLN4, COPB1, TCOF1, NLGN3, TAL1, RIMS2, CHST6, TFR2, PLAGL1, PAX4, ADAMTSL3, EXOSC10, PIK3R4, EML2, ARAF, C8orf34, DCAF4L1, TTLL3, NLRP13, AIRE, SGIP1, AFF2, DSTYK, DPP10, SF3B3, IKBKE, DZIP3, RFC3, TRIM58, IL1RAPL2, MTUS2, FUCA1, GLRA1, SIPA1L2, WIZ, KMT5C, SULT1C2, TRIM6, INSRR, DIAPH3, BRD8, MRM3, ANAPC4, RBM26, SUCO, COL6A5, CBLC, HP1BP3, CTSE, KMT2C, ERBIN, IPO5, MORC2, SLFN14, BAHCC1, OSBPL6, TIAM2, PEG3, CORO2A, MCF2L2, CFAP90, ZSWIM3, FANCE, GPC5, ITPKC, HELZ, CNTNAP5, BMP10, CELA2B, USP17L22, GALNT9, GCK, TMEM64, NEIL3, LRRC4B, EFCAB8, H2BC11, GOLGA6L22, PPRC1, MYOM2, CCDC88C, UGT8, SIGLEC8, VPS8, CXCR1, EEF1AKMT4-ECE2, CIMIP2A, ARHGEF2, OLR1, CR1, ACSM5, SLITRK6, MAPK8IP3, SDC4, VSX1, ZNF865, TMPRSS7, SASH1, SLC7A14, CA6, ZNF232, CSTF2T, RAVER1, TMC3, SIGLEC15, SLC4A9, TRIM56, TNKS2, PER1, ANKS4B, FASN, SHROOM3, ZSCAN2, PEAR1, OPA3, ADGB, RAB40C, ADAMTS16, ARL5B, TMEM267, OR10V1, INSR, TRPM6, ALX1, TLR5, KLHL13, ANK3, SPATS1, PADI1, TFAP2E, DNAH10, FOLH1, EME2, ATAD2B, KIDINS220, MAST2, ADAMTSL4, SLC52A1, GHR, TKTL1, CFAP73, PON1, FAAH2, CC2D1B, RBM34, ADCY9, OR2B11, EML6, CATSPERG, IFT54, CPT1B, KISS1, PYGM, OR1N1, ALS2, PKD2L1, DISP2, ZNF354A, APOBR, SLC5A12, FAT3, PLEKHA7, ZBTB11, MDN1, ELMO3, EPHA6, GPR17, ITGA2, GLOD4, WFIKKN1, TEX13C, CNTN2, ACTA1, BRINP2, EVX2, PCDHA11, GLS, SLMAP, CABCOCO1, HGF, KCNA4, PHKA1, SYNE1, NLGN4X, CDH5, TRIM28, COL6A3, DCLK2, MED12, ARHGAP18, SHROOM2, BLM, PHKA2, PALB2, AGO2, ZBED3, MAP4, ATMIN, WAPL, STAT2, TOGARAM1, MS4A8, NAALADL2, PXDN, PCDH15, POU4F1, CYP2B6, GPR152, SYNJ2BP, RERG, ADAMTS14, SLK, EPS15, ATP8A1, COQ8B, MXRA5, COL5A1, NPR1, DTNA, SLCO6A1, OR2L2, PTPN5, ADRA2B, SCNN1G, IQGAP2, NUAK1, RYR1, RASAL2, RYR2, USP34, DRAXIN, CACNA1I, MCM2, RD3, IBA57, BCAS1, SMAD3, CCDC81, TCEANC2, GOLGA4, SLC35B3, UROC1, KCNJ10, PRKAG2, PCLO, CCDC146, ADGRL2, SLC22A16, SKAP2, HRNR, EVPL, USP42, SEC24B, SSH1, BRS3, WDR49, MYRFL, NBPF6, VIRMA, PROZ, FBXW5, PLA2G7, ANKFN1, TRIM9, ADGRB3, AMER1, AGBL3, CACHD1, ATP5MF-PTCD1, GSTP1, KLHL38, MROH7, WNK1, NSD3, COLEC12, FMR1NB, KCNA5, TCHH, AK9, PHIP, SIGLEC9, DNAJC1, SGCD, DNAI7, HECW1, MTR, OCM2, ZNF595, LIPF, TIPE2, ZIK1, FCGBP, ITPR3, MTMR8, MYH7B, MUC5AC, DYSF, NYNRIN, LRRC7, KALRN, COL6A6, FNDC3B, FARS2, CENPU, ZNF879, SYNE2, CSTPP1, RASGRP3, OTOGL, TRIM68, PEX13, ZNF419, BCL2L10, OR2Z1, PALD1, PPM1B, OR5M8, MIA2, SNRPA, GOLGA6L7, ZNF224, SLC8A3, ERVMER34-1, CD300LF, VPS13A, DPPA2, RELN, RAB3IL1, ZFHX4, CRYBG1, MYO18B, TIGD6, LRRC74A, THOC2, DLGAP3, HIRIP3, ZNF33B, TRIM64B, OR8K5, SETD5, SLC2A13, MRPL16, RIMBP2, NR2C2, MIIP, CYP4B1, PFKFB4, PLG, SIAH2, PDK1, AFF3, PCBP1, NACC2, ZNF140, THSD7B, OLFM3, GMNC, TMCC2, CNGA3, MROH9, UNKL, FAM91A1, EDAR, CKMT1A, TBATA, FIGNL2, SEMA4A, PAAF1, TRAT1, AKR1C3, AOX1, KIF5A, LRP1, TRIM35, DAB2, EFHC2, PRAMEF13, GTF2IRD2B, GAPVD1, GLT8D2, TYSND1, ACSS1, EFCAB7, PTPRO, SPATA31A1, RSPH4A, CCKBR, HR, ARMC3, EDRF1, NCOR1, SCFD2, AGTR2, ALPK2, APPL2, CACNA2D1, SLC29A3, ROS1, LRRC4C, WNT10A, FERD3L, ADCY7, KRT6B, CD36, METAP1D, TTN, POU3F4, WDR6, ZNF615, TUG1, CYB5D2, SREBF1, OSMR, CCDC74B, HCAR3, DNAH8, KNCN, MAPKAPK5, TMEM205, GRID2, PREX1, KIF24, DNAH5, ACACB, ARSH, SERPINA11, ILF2, ZNF414, ZNF284, BCKDHB, FARSB, RNF225, FAM171A1, KIAA1549, TNK2, RBL1, MT-ND1, USP31, RNF133, CUL7, PTPN14, OR1G1, SLX4, PAGE3, FADS3, TRIM65, CNGA4, APEX2, TEK, ZNF605, PTPRN2, CHRNA6, MT-CYB, AFM, FREM1, ADAMTS15, OR2A25, ZNF578, NISCH, EPS15L1, PRDM2, OR11G2, SRRM3, PDIA4, ZNF678, ZFP14, NRAP, SAMD7, PRMT5, SPAG17, MLPH, ARHGEF28, MT-ND5, NCAPD2, IGF2R, TMEM140, COL24A1, SPPL2B, TBC1D1, PCDHA10, UBQLN2, DEUP1, PATJ, APCDD1L, SAMTOR, ANHX, L3MBTL3, PLEKHO2, ABCC11, ATAD3B, ADAMTS9, AASS, OR10R2, MT-CO3, SLC15A5, OPA1, ARHGAP4, USP46, S1PR4, H3-4, SLC4A11, TPTE2, RAET1G, SIRT2, KIAA1217, RP9, TSPAN11, ZNF765, ZNF675, PARP8, CACNA1B, FHDC1, ZNF215, DACH1, STARD6, PTPRU, CCNB3, LUZP2, ZNF208, PDZD2, CTNNB1, PRKAG1, KCNN1, TTLL13, DDI1, DUSP4, LRCH3, SOX2, FLNB, ZNF236, SUN1, CRB1, TENT5A, CRYBG3, PGGT1B, IL17A

Column: 41392_2024_1778_MOESM6_ESM.xlsx-PDX-2R-Hugo_Symbol
Genes (1686): XKR4, KCNK2, VSIG10, PRR23C, KISS1, CIC, HECTD4, CIROP, NDUFS2, IGF2R, CCDC74B, PEX13, GANAB, ARID1B, SPMIP9, AFM, PCDH9, SLCO2B1, MUC12, FOXL3, ADARB2, HAPLN3, SLC25A39, UBQLN3, EP400, COL5A2, CAMK2G, APOB, SPACA3, DNAH11, ALX3, PSG4, KIF5A, ZNF669, OR6S1, ZBTB35, OR5H1, DNAH7, TTLL10, MAP3K3, MYO15B, KIF20B, ZFHX2, CSHL1, ZMYND8, CCDC121, GLOD4, RBL1, DMWD, SMG1, DNMT1, PTCH1, ALG13, RPS6KA5, ZNF557, TYW1, FAT2, ACACB, ERC1, ATP9B, ACY3, TAS2R4, CSRP3, ARPC2, RAET1G, S1PR4, TNS3, CCDC185, MS4A8, HSPG2, ITIH2, ZFAT, CPNE1, ZP3, KLHL13, PLIN4, LIPE, ZSWIM3, SH2D4B, SPHKAP, MTX1, RNF6, TMEM214, GALNT14, OR5M8, NT5M, KCNK15, CHRNA3, FOXJ2, CAPN10, ZNF787, FLNB, TRIP11, TRIB1, PSAPL1, LHCGR, ZBED4, GPR146, SNRNP200, C1S, SH3PXD2B, SLX4, PRAMEF4, ZBTB34, DTL, GPR152, PTCHD4, TFR2, RRP12, RXRA, KCNJ2, DNAI4, TMEM168, ANKS1A, POLR3B, SLC29A3, PHKA2, DDI2, TRPV4, FRMD8, FMOD, TLE3, CABIN1, PDE4A, SPATA31F1, DSTYK, OR10J5, ANKFN1, CCDC77, TIPE2, CRH, HIVEP1, SPP2, FBN1, RCCD1, TPPP3, POLR3A, EDAR, ADAMTS9, MRPL16, COL2A1, PLCB3, GPR150, ZNF180, SHQ1, POTEB3, SLCO4C1, ARL16, GRIA4, SPATA31E1, TTLL3, DNAJC1, CIBAR1, ACP4, ATP2A3, TRIO, CEP290, EME1, FGFRL1, MAP3K21, SRPK3, RYR2, SCAP, ZNF491, LRTM3, EPPIN-WFDC6, KCNT2, DNAH6, PDIA4, CNTN6, EFCC1, INHBE, TRIM36, OCSTAMP, PRMT2IP, KASH5, JAKMIP3, LRP3, OR2AG1, HEPHL1, ANXA11, BPIFA3, USP42, SRD5A2, WDR97, CABCOCO1, RNASEH2C, ABAT, CFAP90, PNLIP, DNAH14, EFCAB8, NDUFB7, PTPN7, SLC5A12, KMT5C, CHST15, EIF4B, MUC16, TMEM17, COL5A1, RADIL, COL15A1, TYROBP, ZNF766, IGF2BP2, MAN1B1, HDAC1, PLCB4, SIGLEC9, PIK3CD, WDR87, SNX19, PDE6B, PCDH1, UNC13D, IL17RA, PDGFRB, TERF2, CLRN1, VPS13B, OR10G8, GALC, CYP2C19, MYL10, ASXL1, ZNF646, P4HA3, HOXD11, HIVEP2, SNAPC4, PCLO, HEYL, ARRDC4, KCNN2, SETD3, KIFC3, EMSY, GPC5, CCKBR, COL6A3, MYH1, LTBP3, FAAP100, ZSCAN5B, EGFR, SHPRH, KANK2, SRRM4, MAPK12, CDKN2A, TBATA, EXPH5, ZFPL1, THSD4, OR8B3, KRT6B, OR6C74, OR2T11, CKAP4, TMEM144, INSR, SEC16B, DLEC1, PRR27, SPANXN4, CCDC88C, FARP1, KRT1, SPG11, SLC7A13, RP1, CIROZ, NISCH, NCAPH, TCEANC2, DNM3, ANKRD36C, FADS3, IQGAP2, ANKRD63, PCGF1, SHROOM2, MUC19, CENPT, LRP2, HSD11B1L, GPATCH3, MICALL1, STAB1, MAP1A, RAVER1, VEPH1, BHMT, ZDHHC12, C1GALT1, ASB18, ADGRL4, ANKK1, PGLYRP4, VCAN, DNHD1, IDH2, FSTL4, NACC1, ERVFRD-1, FANCD2, ALDH16A1, GOLGA8F, FAAH2, CC2D2A, TBXA2R, PGLS, OR1A2, ANK3, CCDC81, PAAF1, RTL10, GHR, SLC26A8, PALM2AKAP2, PLXNA3, KLC4, ZNF579, C1orf232, UBXN4, PRKAG2, DMAP1, STON1, KMT2C, ZNF616, ARAP2, GPR27, ATP2B4, MATN1, GPC6, EPHB4, USP31, ASPM, PPRC1, COQ2, PARP14, HOOK2, OR7E24, PLD1, HECTD3, RAD21L1, NPHP4, IL1RN, TENM3, SGSM1, SPMIP1, SIGLEC11, DMXL2, OPA1, PDE10A, ADAMTS14, LEFTY1, TRIM9, NIBAN1, ZNF16, ICAM5, FAF1, BCKDHA, CGN, CFAP221, PIEZO2, POLR1A, CASZ1, ZFHX4, SLC44A5, PTPN5, ATP10D, OGDH, FGA, PXDNL, PHKA1, SVEP1, BICC1, ZNF559, CEMIP2, DEFA4, THSD7B, NEURL1, LRRC14B, MSLN, KRTAP19-5, HECW1, FBXL17, DUSP22, RPAP1, TCEAL5, MROH9, TST, EFHC2, PRF1, IER5L, SLC2A14, OR2Z1, MAP7D1, ATAD3B, ERVV-2, TTLL12, ANPEP, ACTN1, HMGCS1, PLEKHA4, CTPS2, MIA2, ASB16, RIMBP2, CYB5R2, TMEM132E, AFF2, ZNF232, EFCAB12, OR4E1, LRIG3, NAV1, TLK2, MYO15A, GAPVD1, NEURL3, CFAP92, MYH9, TXLNB, CACNA1C, RGMA, PTPRN, ZFP14, SAMD7, CNTNAP5, ATM, GLG1, PDZK1IP1, SLC39A4, PDK1, HECA, KAT14, DST, BRINP2, ABCD4, GRIN2C, VWA3B, CATSPERE, DSC1, FBXL3, TEK, APOBR, DHX34, HGFAC, DNAH3, DUS3L, SLC22A16, ACTA1, NCAPD2, ATIC, TMPRSS9, DOLK, SOWAHA, ELP1, CYFIP2, PARP8, ELAVL3, COL12A1, NTRK3, SLC6A11, GMCL2, ZNF570, PON1, FREM1, PLCH1, OR2M5, SMARCA4, SHLD3, CEP250, ANKRD31, ZIC3, JPH2, TRIM6, TRIM60, KLB, PRSS27, GRIPAP1, FAM43B, SGCD, MYLK2, KMT2E, OR2B11, PGS1, COL22A1, CD164L2, USP40, DDX23, CRTC1, IBA57, ITGA8, TSHZ3, TRIM58, CIMIP4, FARS2, LAMP2, SOX7, LRRC7, MCM6, C16orf96, TSHZ2, HR, VIRMA, OR5D13, FANCG, TMEM268, KAZN, CAPN13, TAAR8, BRIP1, CACHD1, ST18, RAPGEFL1, DGLUCY, PKDREJ, DNAJB6, LRRC74A, KLKB1, GCK, CTSD, CD82, MYO7B, LIPF, HSPA6, RPRD2, OR1L3, C2CD4C, HOXC11, UCN3, PIWIL2, CIMIP2A, OTOF, MYT1L, ANKRD12, HHATL, POLR2B, TMEM151B, SEMA3F, OR4A16, KCNQ2, MUC5AC, CNGA3, GDF15, ATG2A, SLC9A2, KRT85, UNC13C, RHOXF2, H1-6, F8, TP53BP2, NFATC4, CRYBG1, TEKTL1, CDR2L, KIDINS220, ANKLE1, PCSK7, B3GNT7, SOX30, BOC, RNF213, GUCY2F, MARK4, PIGX, EEF1AKMT4-ECE2, ZNF573, RGS9BP, CHD7, TAGAP, SLC6A5, PLEC, GHSR, RAD51C, MYOF, TNFRSF6B, GMNC, IKBKB, ATP6V1F, AFF3, CRB1, FAM171A1, RSAD2, MTR, UBASH3A, ADCY5, PARP4, RTN4RL2, FCN2, GSAP, SLC15A1, MTNAP1, ARHGAP4, ACSS3, FLT4, ZNF224, IRS1, FBN3, LOXHD1, VPS13C, FBLN2, PDK4, FAM171A2, GRIN2A, PKD1L1, SEMA4A, FOLH1, HGSNAT, ZSCAN20, SPATA31D1, LGALS8, CFAP410, SLC36A2, BRMS1L, ARID5B, ZNF268, DYSF, LMO4, VPS13A, CACNA1B, OR5I1, SNRPA, CYB5D2, SVIL, SREBF2, EGF, MIGA2, SEMA5A, PRKCG, COL6A5, NUDT22, PIP5K1B, ALOX15, OR7A10, RIMS2, ADAMTS16, TCOF1, DNAI7, UGT1A3, PSG1, ZNF7, RETREG3, SLC37A3, NOSTRIN, TBC1D14, SPATS1, DPAGT1, GRXCR2, ZNF879, IL17A, LRCH3, SPARC, NRXN3, DLX1, SPTBN2, ZNF835, SERPINA11, DNLZ, ILF2, ADCY10, CCIN, SPIDR, TMEM64, SLC28A3, AMBRA1, PCMTD2, ATG7, CRNN, CORO2A, HMCN1, DIS3L2, COL14A1, AGBL3, PI4KB, TRPT1, REM1, INTS10, PTPN3, OTOG, KIF5C, FILIP1, UBQLN4, MRPL9, CDH11, PKD2L1, LRRC26, ALS2, MAD1L1, GLIPR1, EXT2, GLRA1, EMC7, ZNF567, TET2, ANKRD27, KARS1, UFL1, WDR91, TRIM62, ENTPD2, CMYA5, ZNF678, ATMIN, SACK1G, PNPLA3, DENND2B, ZNF510, FRMD7, POM121L2, EML6, ADGRL2, LRFN3, PFKFB3, ZNF213, C6orf132, CHDH, CCDC88B, MYO7A, TDRD6, BTN2A2, OR2T12, CATSPERT, CR1, CHRND, MAPKAPK5, ERVMER34-1, VSX1, CDH20, PSPN, NOLC1, ANKZF1, TBC1D1, DISC1, KCNJ6, BORA, SULT1B1, CD163, YDJC, PNPLA1, HSPBP1, MAPK1, SIRT6, ABCA5, IMMP1L, RBMXL3, IZUMO2, TSPAN10, AIP, MAPRE2, PPM1B, GPC1, CRACR2A, STARD9, AIFM3, KCNA5, RASGRP1, NCR3LG1, ZNF586, GLP1R, BAALC, HGF, FRY, SLC2A9, SIDT2, ABHD16B, PHF20L1, CHST6, SPEG, ATG5, ILRUN, CNTN2, FANCE, CATSPERG, CDH9, MFSD6, FERD3L, SOHLH2, MIDEAS, CDK13, TIAM2, TMEM74B, PIWIL4, HEATR4, CFAP73, LRRC17, CLIC5, CRIM1, ARSB, MROH2A, GATA6, SRMS, LCOR, TRIM65, FAT4, ZNF638, SCNN1G, DUOXA1, SNRPB, PABPC3, FBLN7, PDZD2, SULT1C2, HCAR1, CACNA2D1, ARHGAP25, SERPIND1, FRYL, PFKFB4, FMN2, FASN, TMEM63A, DDX54, ETNK1, PREX1, LRRN4, CSDE1, SLITRK6, CASP8AP2, EPHA5, RYR1, SDC4, CPD, CAMSAP3, TTLL2, ABCA3, COL20A1, SCN9A, FER1L6, SNX21, FBXO28, SF3B3, SLC27A5, CCDC142, TRIM49, CDYL, TRIM56, PCDHA11, DIAPH1, EDIL3, POMK, IL2RB, SPATA31A1, ZNF236, CDX2, ENPP2, SDAD1, FAT3, UBAP1, PRRC2C, TFAP2D, PRSS41, NUDT19, TMEFF2, DNAL1, APLP1, SLC16A7, SLX4IP, TSSK3, WWP2, FGF5, HIP1R, DHX37, DIAPH3, H2AC4, IGHMBP2, KNCN, MYH13, NOL9, DNM2, TMEM229A, HSD17B12, SLC18A3, WFDC3, CNBD2, NEB, FHIP1B, MX2, ZNF480, CSTF2T, CMAS, PROZ, BCKDHB, GPR180, SLC52A1, LRCH1, NPAS3, TCIRG1, PEG3, GGA3, GPR17, C1orf115, APPL2, M1AP, FOXN2, AP1AR, PLEKHA7, GET4, CENPL, CELA2B, OR10R2, ATOH1, MCM2, TPCN2, CPAMD8, POLR3H, EYS, TNFRSF1B, ASPDH, WDR7, REPS1, DNAJC30, IL1RAPL2, PRDM2, ANKRD55, NEIL3, PSMD9, SNIP1, NHSL1, DYNC2H1, ZBTB16, MED14, TECTA, COPZ1, MYLK, CA6, UBQLN2, LTV1, POM121C, SLK, ARHGEF2, KRT78, PALD1, RGL3, PEAR1, PDZRN4, EDA2R, MAN2B2, DNAAF3, ICE1, LVRN, CDKL2, MLLT10, APOA5, CTNNB1, TSPAN11, ADCY4, ZNF746, UTP15, CAV3, CCDC68, CTSE, ME2, NLK, ZNF765, GALK1, CD68, EXD3, GALNT9, MMP3, CCN1, PDLIM3, TANC2, FOXA3, ZNF469, PF4V1, CDC5L, ALDH7A1, THADA, DGKH, CAND2, OCM2, LAD1, WSB2, AXDND1, ELMO3, ERG, ZFYVE19, DHX38, EPS15, EFCAB5, AP3D1, CFAP69, OR8K5, PRTG, HCAR3, RFC3, FNIP2, ACSM5, MB21D2, STOML2, TRIM28, GORAB, BRAP, NUAK1, TPBGL, MIER1, ALG8, SIKE1, ZFYVE26, PARPBP, PRAMEF13, SACK1A, MT-ND2, EPPK1, DRC10, COL27A1, SPART, OR7A5, KRTAP5-10, IGFALS, TENM1, LRP1B, SYNJ2, PRKAG1, TNK2, MEI1, LCORL, ATXN1, C10orf71, NSD3, GGA1, RNF208, SHROOM3, OBSCN, NUMA1, EML3, ANHX, CCDC25, IPO13, ROR2, GPR148, AEBP2, DPPA2, GLP2R, CCDC85B, DACH1, STK25, WDR41, RHOT2, SALL1, PCDHA6, NKX3-2, PRMT5, FRMD1, CUL7, ZNF780A, PCDHA9, ABI3BP, LRRC47, GRM1, EIF4G1, ITCH, PITRM1, SH3PXD2A, PSRC1, APOL1, RYR3, AGO2, PLEKHG1, KCNJ10, PIEZO1, NID1, OR6J1, CSMD3, UPK1A, OR1G1, ALX1, MYBPC2, ILDR1, ALG10B, RNF225, COL1A1, MUC17, TRPM2, CRYBG3, TG, SRC, FUT4, BRD10, MAGEL2, ARHGAP10, OLR1, ZNF284, CYP2F1, ZNF419, EIF2S3B, IRF4, EML2, C9orf50, SFTPA2, RCOR1, TNRC18, CTTN, NLGN4X, PTPN21, MYL1, DTNBP1, MON1A, VKORC1L1, ZNF160, NPIPB2, SDK2, THSD7A, MT-ND1, OR56A5, ACTL9, CDH12, DNAH10, LACTB, EFL1, TMEM8B, IPO5, CCNB3, DMTF1, EPS8L3, HYAL1, ABCB9, TECPR2, CROCC2, PDE1C, SHANK2, SEC16A, FAM181B, CCBE1, DDI1, ADORA2B, GHRL, LZTFL1, GLB1L, SYNE1, ITIH1, TNKS2, SLFN14, AHRR, CPNE7, CLN5, GOLGA3, PDCD5, SLC38A5, SLC8A1, ABLIM1, BEST3, SLC9A3, GEM, SELENOW, SLC9A1, SLMAP, IGSF10, L3MBTL3, DDX60, IL16, SCART1, KCNK10, FBN2, LAMA2, UTS2R, LIMS1, APCDD1L, CSF2RB, NASP, LRP12, PROM2, ACMSD, EID2B, RAD51AP2, SPEN, RIC1, HES6, OR5AS1, CABLES1, ZNF550, PDE4B, DNAH5, KIF13B, CCNL2, C18orf63, UBE2C, CHRM5, ITGB7, SIGLEC15, ABCA12, SIPA1L2, LPCAT3, MT-CO1, ZNF33B, TMEM131, USP37, ADCY9, BRDT, UROC1, IARS1, KRT16, DTHD1, TOLLIP, ASPHD2, MYH7, CELSR2, KAT6B, SURF1, CRACDL, PLEKHA5, MYRFL, OSBPL3, CELSR3, FN1, AK7, NBN, FBXL20, RETSAT, LRP1, INSC, TRABD2B, CLEC18B, TOGARAM1, SORBS1, ELF4, MEGF6, CYP2B6, LATS1, ZNF318, AGBL2, RFPL3, PEX1, TGFBI, MTMR8, CERCAM, OR2A25, RD3, FER1L5, MAST2, SDF4, ZNF665, ZNF19, XDH, CCDC146, PATJ, ALPL, ITPKC, RFPL4AL1, ATP10A, SLCO1B1, AJAP1, HK1, PTPN14, PRAM1, WIPF3, NPIPB11, RANBP9, TLL1, HOXA13, RFX7, HFM1, RNF224, PTCH2, KRT10, MLPH, C8orf34, LRRK2, ITSN2, OTX2, RNF113B, MRPL37, CTNNA3, PAK1, CD163L1, FAM53A, MKI67, KCNA4, ZNF837, BTN2A1, ARHGEF28, TKTL1, IGSF1, EFCAB6, PPFIBP1, POP4, SPG21, EXOC3L4, LRRC58, ASB13, KLF15, ZGPAT, NLE1, TRMO, ITGB4, PYGL, SLC35F3, FOXS1, GPR55, ELAPOR2, NDUFA9, EIF4G3, SH2D4A, UNC45A, DBN1, PPP1R36, OR6M1, MYO5B, UGT1A8, TDRD12, POU3F3, LONP2, TMEM161A, KIAA1549, ANXA9, MAP3K19, RGS17, MYADML2, PEAK1, KIF24, SPARCL1, PES1, RNF40, SYNE2, GIMAP8, WDR49, PCDHB14, DMRT3, SRRM2, TMUB2, RASAL2, PCDHA10, OPA3, FBXO30, PLET1, SPTBN5, WFIKKN1, ATXN2, BCL2L10, ADAMTS1, SNAP47, ADAMTSL4, DAB2, ANO1, TENT5A, H2BC11, OR6K2, SOX11, SPN, SASH1, GASK1A, H2AC11, TMEM205, FCN3, CDH6, KIF2C, MROH7, DNAH8, MCF2L2, KCNN1, PTPRF, TTC6, FBP2, TRMT61A, ABCA13, AKAP11, DUOXA2, SIRT2, CYP2A6, HTT, PLG, HYAL3, TMEM140, NLRX1, MYEF2, TMPRSS6, ZBTB11, NUTM2F, CCDC40, SIGLEC8, PPFIA2, SOX3, PHB2, SAXO2, SHKBP1, DOK1, FAM120C, GUCY1A2, COLEC12, FGF13, SLC4A11, CRACD, CDC42BPG, CBLC, GTF2H1, PHF21A, BRAT1, POU6F1, MAMDC4, LYSMD1, CBX2, CLIP3, LAMB4, ZXDC, ZGRF1, STRIP1, CYRIA, MOSPD1, CPT1B, TIGD6, PHACTR4, ZKSCAN2, RASSF3, WNK2, RSPH4A, TRABD, SUN1, SMYD1, SLC25A43, PRKDC, BLM, POU3F4, GBA2, ZNF605, CD300LF, PADI1, UPK2, UCN, GPR6, GPR107, ADAMTS17, SPAG17, INO80, NPL, NCOA5, PODXL2, DHX35, RPS2, EPS15L1, IGSF22, MRM3, ZBTB47, MARCHF6, GFRAL, ZSCAN2, SNF8, GRIK2, GIMAP5, PAH, USP13, MYO18A, FBXW5, BRS3, NYNRIN, ARID2, EMILIN2, ILKAP, NDUFS6, ADCY3, TMEM232, DLGAP1, CXCR1, FLG, ST6GAL1, PRKD1, DHX58, SPDYE17, DNAH17, MT-ND4, BMP10, PLEKHD1, SMCR8, ZMIZ1, DCAF4L1, METAP1D, COMT, SLC15A5, APC2, SDK1, ROBO3, CDC14C, GIMAP4, EXOSC10, SREBF1, UBA1, UNC80, OR6P1, ZDHHC5, ZNF215, ADAMTSL3, TMEM132C, AGTR2, CCZ1B, LAMA4, MT-CO3, ANKRD6, SRPRB, DCAF17, HEPACAM2, RLIG1, KCNB1, SAMTOR, PLA2G4D, TRAM2, MMP19, HYAL2, KLHL38, FCN1, GCNT2, ATRNL1, RFX5, STAT2, DSP, ANTXRL, ADGRB3, RASGRF1, NBAS, CDHR4, RELN, CPLANE1, PEX14, NWD1, ZNF883, BRD1, PPP4R3C, WNT10A, TMEM92, OR2AK2, AMOT, ZNF391, SPMAP2, COL6A1, LRRN2, CCM2L, B4GALNT3, BTBD9, CSF3R, CTSF, ALAS1, AGBL1, ZDBF2, OAS2, TOX3, ADA2, PRUNE2, IGFN1, TTN, SETD5, DISP2, CDH22, ZNF414, CIB1, CNGA2, PCDHA8, PLSCR1, UBE2L3, CD1B, MYO18B, DOCK10, FCGR2A, LRRC4B, NAV3, SUCO, PLPPR4, NR2F2, ACYP1, PARD6A, PATE3, CRK, ZBTB26, SHANK1, OR10V1, CC2D1B, HEXB, APP, PBXIP1, IKBKE, NFE2L3, DZIP3, PXMP2, WDFY4, C19orf38, BRCA1, RFLNA, MORC2, NBPF20, OMA1, RASGEF1A, PAQR6, RBM19, ANKRD11, TAB1, UTP18, PKHD1, ZNHIT6, HCN1, COL24A1, UCP3, CCDC57, CIART, EPB41, WBP1, SSC5D, TSKU, ABCC11, DCHS2, IGFBP3, SLC6A6, LHX4, TUBA4A, P2RY2, TEX48, CSNK1G2, KSR2, NELFB, ATP8A1, SPEF2, PLAA, ALDH1A1, SP8, ZNF516, SGPP1, MUC5B, PTOV1, CDH5, ARL9, OR13J1, PCDH7, TMC3, OSMR, KLHL26, JAG1, KIF1B, MISP, ITPR3, RPS6KC1, HIRIP3, COL6A6, PCNX2, MAGEE2, TEPSIN, RBP3, ANK2, PDP1, XYLT1, SMG6, MOV10, PRDM15, HMCN2, CHAT, MBLAC1, CDH10, ITGB3, DCAF4L2, HEATR1, MAML3, UTP20, C19orf84, NCKAP1L, HELZ2, SLC6A15, OTUB1, GH1, TEX13C, NAALADL2, LAMA3, SEPTIN3, CACNA1I, TSGA13, GPLD1, VSTM5, WDR33, REPIN1, NACC2, ZNF850, CSTF3, RHO, TMPRSS7, TMEM269, PAX1, TLN1, SLCO6A1, STAP2, UNC45B, RAP1GDS1, PLAGL1, MRPL22, ZNF862, DRAXIN, SCNN1D
